Paper: PMC12816222
Source: Rummagene, which extracts columns of genes from supplementary tables. Genes are given as human symbols even where the study used another organism, and not in the table's order.

Column: fphar-16-1699280.nxml-TABLE_2-Gene
Genes (25): ABL1, ALK, APC, CSF1R, EGFR, ERBB2, ERBB4, FBXW7, FGFR3, FLT3, HRAS, IDH1, KDR, KIT, MET, NOTCH1, NPM1, PDGFRA, PIK3CA, RET, SMAD4, SMARCB1, SMO, STK11, TP53

Column: fphar-16-1699280.nxml-TABLE_3-Gene
Genes (13): ALK, APC, ATM, CDH1, CDKN2A, EGFR, FLT3, HNF1A, HRAS, KDR, KIT, PDGFRA, STK11
